Paper: PMC9234638
Source: Rummagene, which extracts columns of genes from supplementary tables. Genes are given as human symbols even where the study used another organism, and not in the table's order.

Column: HEP4-6-1598-s003.docx-6-Gene
Caption: (Table 1). The patient cohort was also evaluated by its histopathologic diagnostic categories (Table **S1**)  Supplementary Material  Click here for additional data file
Genes (7): FAT1, PLA2G7, COL1A2, GPNMB, LPL, FABP4, FABP5
